Source: Rummagene, which extracts columns of genes from supplementary tables. Genes are given as human symbols even where the study used another organism, and not in the table's order.

Genes (11): CLCA1, CLDN8, CYP1A1, CYP1B1, FOXJ1, MUC5AC, PPIA, SERPINB2, SPDEF, TJP2, TJP3
Column: DataSheet1.PDF-0-Gene

Paper: PMC11066177
